Paper: PMC12354726
Gene lists read by software from the paper's tables and supplementary files (Rummagene). Names were converted to human gene symbols, whatever the organism studied; row order is not kept.

Column: 41598_2025_15811_MOESM2_ESM.xlsx-AllGO2Gene-QueryID; 41598_2025_15811_MOESM2_ESM.xlsx-AllGO2Gene-Symbol; 41598_2025_15811_MOESM2_ESM.xlsx-AllGene2GO-QueryID; 41598_2025_15811_MOESM2_ESM.xlsx-AllGene2GO-QuerySymbol
Genes (1223): SRPK3, CPB1, YOD1, STXBP2, FAHD2A, SLC28A3, SLK, ENPP2, ZFPL1, ELOVL4, MCAM, ACKR4, YTHDC1, DYNLT3, MAP9, RPL10, ADD3, CHST6, ZNF675, MAP2K2, ROBO2, SDSL, SFTPA2, POLR2M, RSPO2, CRIP1, SLC2A5, ZNF737, ELF1, CEP135, MAFB, SEMA3E, IL1RAP, RAB6C, PROS1, BMF, GAS1, SLC1A2, SCN1A, NGF, RPL41, PRRG4, CSGALNACT2, SEZ6L2, LGR4, PRKCZ, SEMA3F, DCPS, ECM2, LUC7L2, MRPL53, SNTA1, MARCHF7, ZNF669, PSTPIP1, SCUBE3, KIT, TRUB1, PRKAA2, LCAT, MZT1, FZD5, RAC3, OXR1, APPL1, GDPD3, NR0B1, SCNN1A, HAVCR2, FADS3, TMEM38B, HOGA1, ANK3, ABCG2, RAB43, RPL28, PRKAR1A, RGS20, MIS18BP1, PHPT1, GRB14, ETNK1, TMX1, SIX4, TXNDC5, TRAM1, CNTNAP3B, APLN, ACOT7, ZNF738, GATA3, TNFRSF19, AGRN, GALNT6, ADAMTS15, COL7A1, PHOSPHO2, RHOC, PPARGC1B, CA9, SKIL, TGFB2, CHI3L1, KCTD12, ADRB1, CSRNP3, STARD4, MBOAT1, RENBP, KBTBD7, ADAMTSL1, TRIL, FRZB, PBX4, MDP1, MYL9, AOC2, NUPR1, PPL, EEF1E1, GPR180, CREBZF, IER3IP1, EDA, NIM1K, PODXL, GINS2, CD22, TMEM106B, CNTNAP1, HAS2, LDB2, GNA13, PDGFA, AVPI1, NDUFB7, HBEGF, IL27RA, C3, IFT80, SELPLG, RO60, MYL6, PPP1R3B, SLC26A4, DPY19L4, BCL2L11, ASPN, KCNA1, SOD2, RGS4, CENPM, CASD1, MRPL23, FTCD, IL16, CLVS1, JPH1, EXPH5, KLHL15, LRRC17, F2RL2, ETFB, ANKRD13C, FABP5, SYNE4, PIKFYVE, GBA1, MYO6, CFI, RETREG1, SLCO4C1, MOB1B, PRDX2, COL17A1, GAMT, PAWR, GOLIM4, RRN3, SLC67A2, SERPINB7, TRAPPC6A, FSD1L, ZNF678, PTGDS, TNFAIP3, RPSA, CLMN, IL33R, PCMTD1, ADH1B, WNT9A, PDZD2, CMTM6, PDLIM7, ARHGAP12, MT-ND4L, ERBB4, HSPB1, STRN, RASGEF1A, S100A1, SSPN, DGCR6, FUOM, ATRNL1, CCDC28B, FOS, PLIN2, PTPRO, ZDHHC2, SLC25A36, VIT, CH25H, NOSIP, BST1, CSRP2, TLR5, ECRG4, CTSS, SLC2A13, STK17B, LAMP3, TRIB2, ZNF486, PTPRD, ZNF391, CARD11, FABP3, RBM27, PTPRT, EGFL7, PIMREG, BAG4, SVIL, RWDD3, SNX13, GPC6, MAP3K9, SHISA2, NMB, SERPING1, MAP4K5, ASS1, STXBP5, MACROD1, CNPY3, SUCNR1, GABPA, ZNF442, DYSF, RPS14, MBLAC2, ALK, SERHL2, BDKRB1, YES1, COL14A1, ENPP5, TMED7, PLOD1, TAGLN, MCOLN3, LRRC8B, ASTN1, G2E3, MT-ATP8, ARHGAP29, GEM, OMD, TM6SF2, EXOC5, ITGA2, UBN2, ACVR1C, PTBP3, VCAM1, THSD7A, CD164, RPL26, FBXL17, DCLK2, NPTX1, ZNF107, ATF6B, MAPK12, CHCHD6, LGALS1, SORL1, GLUD2, RGS11, RAB18, MYO5B, PRKAA1, ATP5MC1, RRAS, TLR4, DKK2, IL34, THBD, PLXDC2, SNRPD2, TRIM2, NDUFA13, CHRM3, ACTA2, EXOC6, ITGA1, ADH7, ZBTB33, SIRT1, SCARB1, RPL21, TIPE1, PSG3, ALDOC, IL6, JDP2, SFTPB, HGF, SOX5, RPS5, ITIH5, ZNF267, HDDC3, IL17RB, BRME1, SIPA1L2, CLDN1, C19orf33, PTGES, PCLAF, MAFF, OGN, PDZD7, FOXO1, PRSS35, RFXANK, NCAM2, SLC29A4, QKI, MAN2A1, COX6B1, KCNT2, SGCD, ANGPT2, ACTG1, CEP290, ZNF431, ADRA1B, ZYG11B, SOBP, FBXW10B, PCSK2, ASPHD1, ERCC5, MGAT4A, AASS, SIRT2, QTGAL, TIPARP, CCND2, TWF2, FOLR3, CXCL2, ELMO1, HSD3B7, RPL23A, LONRF3, LIN9, NXPH4, SH3RF2, HKDC1, KPNA5, KCNK15, CALCRL, RPS26, TIA1, PDE5A, IMPA1, FN1, DOCK4, CORIN, PURA, TRPC6, NANOS1, TMEM132A, RPL29, ZNF680, ST6GAL1, NFKBIA, CARD9, MIER3, ISG15, N4BP2, IFI30, SLC14A1, ELN, H2AC25, GFUS, CDC73, REEP2, VWA1, PDP1, RPL39, SLC67A1, ZFP30, YTHDC2, MEOX2, RAET1G, RASSF9, TNFAIP2, BNIP1, HECTD2, ITGAV, ZFP1, ITGA3, MCHR1, RNH1, SELENOP, SCIN, SYNDIG1, SFTPC, CDON, TNFRSF9, LRP6, THRB, SNX22, TXNDC16, ATP6V1B1, CDH1, TUBB3, CMTM1, LYPLA1, MYLIP, ZNF569, TK1, NFKBIE, SGMS2, CDC20, CXCL1, ANAPC15, CMKLR1, WWTR1, DIO2, STAG2, SLC40A1, CYTIP, RNF180, MSC, SLC47A2, MIF, CHCHD10, ADGRB1, OLFM2, STON2, SPX, KRT10, TENM4, SPTSSA, ALDH1A3, SPOCD1, ADCY5, TSPAN10, CIMAP1B, CLDN11, NFKBIZ, CGNL1, CAMK2B, INPP4B, RGCC, ETV1, NR4A2, PRDM5, ZNF566, CMPK1, H2AJ, BMI1, MTMR6, KCNK1, PTGIR, BEST1, IFT43, VAMP5, CNN1, SNED1, PI4K2B, FAM76B, NUDT21, IKBKE, PDLIM1, TRAPPC1, ERMN, MIER1, WASHC4, CFL1, ZNF540, FAM161A, SDC1, FKBP8, HLA-A, IL4I1, TMEM181, NTHL1, RANBP3L, WFDC3, MSMP, FLT1, GAS7, CPA4, MMP3, CDK17, IRF2BPL, TMEM135, RNF2, STAC, CTTNBP2, FAM3C, PLA2R1, CAPS, SERINC4, INSIG1, ENPP4, SLC29A2, USP1, ZNF708, NTRK1, ZNF493, PSG5, AATF, ERMP1, PKP1, FAT3, PDE12, TTLL7, RPS28, PPP1R2, RNF208, HCFC2, CLCNKA, PFN1, PSMA6, TCEA3, PPM1L, IDH2, IL7, GSTP1, TRABD2B, PGGT1B, TM7SF2, TACSTD2, HOOK2, INMT, CACNA1E, RSAD2, DR1, NDUFA11, AEBP1, CDKL2, ACTB, MARCHF4, NR1D2, CTSH, FNIP2, SESN3, MTUS1, MDFIC, PDGFD, MAN1A1, FAM13B, ZNF254, FDPS, PIGK, RASL12, ARHGAP18, DNAJB9, GCNT1, ECHDC3, PLXNA4, ACP5, BLVRB, TPPP3, LIMS2, RGS2, CXCL3, HSF4, ZNF121, DYNLRB1, DPY19L1, ITGA10, SLC25A46, SLC27A6, TRAF1, ADGRB2, SNCG, RNF11, PGAP1, RPSA2, E2F1, ZNF430, CCNG2, FRS2, PTPN22, NTRK2, CTSK, DPT, FOXD1, B4GALNT1, SPTSSB, ZNF483, EEA1, GNA14, P2RX6, PPP1R14A, THAP5, NAP1L2, KLF8, ARHGDIB, MGMT, CNOT6L, KDR, TMSB10, SIDT2, SUZ12, MDK, CXCL8, COLEC12, CRIP2, STC1, H2AC8, CCR10, WDFY1, JUP, ADAM33, GPR78, SRGN, TFPI2, FIS1, KRTAP5-9, COL21A1, DENND1B, ELOVL3, ULBP2, PLCXD3, FBLN1, ELOVL2, RLIG1, ANPEP, AP1AR, BMP2, LIFR, APLP1, RAC2, RCOR3, PLA2G4C, FSTL3, CDC7, TLCD4, COL8A1, ZNF345, WTAP, ADM, CFB, CAMK1G, SCAMP1, SPAST, PYGO1, ACTR2, TRPT1, WIPF1, ADRA2A, HOOK3, NCKAP5, NETO2, PSMB3, ACSL4, ATP7A, SLC38A5, GGH, RGS17, FDXR, ARHGEF37, PSD3, GGNBP2, PEG3, ZDHHC20, SCAI, CCL2, TIMM17B, RSPO3, PLSCR4, SLC16A6, LARP4, MAF, PLAG1, MEIS3, RHBDL1, MTNR1B, NDFIP2, LY75, STX1B, SNX30, SLC12A2, ZC3H12A, GAS2L3, TRIM23, TNIP1, NFATC4, RPL17, PI15, ZDHHC17, PANX2, CHMP2B, MEGF10, ENPP1, PER3, GSTM5, SEMA4A, BCAP29, CCDC126, KIF26B, GALNT4, ADCY4, SOCS5, PCGF5, SLITRK4, MXRA5, FNIP1, SLC25A24, RPL18A, ZNF181, SFN, CNTNAP3, TET3, PRDM8, HOPX, POU2F2, ITGA8, ARL5B, PTTG1, UNC13D, HSD11B1, AGPAT1, PHIP, CLU, ASL, SPRY1, ITPR2, OSGIN2, MBNL3, CRK, TMSB4X, DTX2, LRP1B, HAS3, AKR1B1, CA5B, DPY19L3, CFHR1, GPX1, CCN5, BCAT2, ROR1, PRLR, SHISA9, MGP, TSSK3, CHDH, LGR5, KRR1, SLC5A3, NFKB2, TP53INP1, PGF, SLC7A8, ARL5A, TET1, DCDC2, PPM1E, LRRC4, ARAP2, CREBRF, ZNF519, TMEM67, PLEKHA1, OXTR, F2RL1, RPL8, PLEK2, NUAK2, ALDH4A1, DSCC1, BRWD1, AMOT, SYTL5, FNTB, PGAM1, LTBP1, SLC35A3, RDH14, CRYAB, OAZ1, HS3ST5, LBR, GAPDH, CNTN1, FAH, LRP4, GABRB1, LOXL2, LAMC2, RRAD, RCAN1, RELN, EPM2AIP1, FGF10, DIXDC1, CYP1B1, AP1S2, CDC50B, GBP4, SHC4, DBF4, FAIM2, NTNG1, CARD16, STK26, LEMD3, RRM2B, MYOC, SIL1, WRN, CAAP1, UEVLD, DCHS2, HSPB2, GSTM4, GCLM, UQCRH, ALKBH6, PPP4R4, ALG10B, RHBDL2, HPD, NSMCE1, RPL38, PKD1L2, UCHL1, FRMD4B, RNF138, ARL6, RPS6KA3, HERC5, SOX9, CHD9, DIRAS1, CACNB4, ATRX, EPB41L4B, ZFP14, CENPW, HSPB7, NUDT3, SMC4, RIPOR2, ZNF770, NTN1, ATG16L2, SFTPA1, HSPB6, TWSG1, DIRAS3, RICTOR, SELENOW, VIP, PHLDB2, ALG10, BHLHE41, ILK, NDUFA7, CGGBP1, TRPS1, FXYD5, CCPG1, SASS6, B3GALT1, ARRDC3, HMGN5, TMEM265, TTC39A, ZNF326, IRX5, SORCS1, COX6A1, IGF1, ABCA4, EDNRA, RPS2, SLC36A4, SUGCT, GDPD5, PMAIP1, ADAMTS8, SULT1A1, TMX3, B3GNT2, IVNS1ABP, DDI2, MINDY2, CAVIN3, CYP39A1, IGFBP3, DGAT2, LIME1, ABCA6, AHR, AP2S1, PERP, SMTN, ACACA, EGR3, PICK1, SIX1, QSOX1, S100A11, ALDOA, NCAM1, ZNF441, CDKN3, GPSM2, CCL7, MYBPH, SLC39A8, KCNQ3, MANEA, MEDAG, RBM41, SRSF11, PDE6G, CLEC2B, RIMS4, SEMA6D, BOC, MFSD2A, NAA16, ABLIM3, F2R, TNFRSF21, DIPK2A, NPAS3, SLC6A6, C5AR1, SARS2, RNF125, GAL3ST4, KDM7A, TENM1, SH3BGRL3, AKAP6, MMP1, HHIPL2, SECTM1, SELENOM, ERBB3, SLC6A15, YAP1, DRP2, IL11, IRX6, ASTN2, KITLG, FLT4, AGBL3, CYBA, GLS, FCGR2A, C14orf39, SGPP1, ICAM1, RAPGEF5, ZBTB38, PPTC7, PAQR3, FAR1, XIAP, EML5, RELB, PPIA, PCDH18, AK1, TMTC3, ZNF727, BATF, MXD3, NDUFA5, BOK, ZNHIT1, GMFB, HVCN1, CLDN12, TMEM74, MCF2L, SLC34A2, RDH5, CPEB4, SPON1, COL15A1, CAMK2A, MMP19, CD2AP, NR3C2, TSNAX, BID, GOLT1B, ECSCR, ZNF570, PTCHD1, RIMKLB, RPL7A, CHIC1, F13A1, SMC5, CTNND1, PLA1A, ZBTB6, TP53I3, SOD3, UCP2, DPCD, DNER, CSF2, IFNGR2, PRP4K, GALNT15, SPAG1, TPM2, ZNF449, GNB4, RAB5IF, JAK2, ASAP2, FMNL1, TRPM8, DPYSL4, WIF1, ROS1, SYNJ2, NUDT18, ROR2, A2M, CCKAR, NAA50, CLIC3, MAMDC2, SLC44A1, EDIL3, ZP3, ACTR6, RPS11, CILP, NTSR1, ANKH, PCMTD2, CXCL6, SYT7, PTX3, ANKHD1, HYCC1, VAV3, SYNE2, ARHGAP27, NAPEPLD, PDGFRA, CD72, NAP1L3, RANBP6, PHF11, PLEKHF2, ASB9, NR2F1, SCG2, ABCC9, CKB, SPRED1, ERFE, GTF2A1, FCHO2, USP45, LAMA3, RASA2, TSPAN11, PTPRB, MAP2K6, BRINP2, TCEA2, FGF11, FBXL3, SLC16A7, ARL13B, HAGHL, PIP5KL1, CDC50A, LMOD1, SCOC, ZBTB44, CRISPLD1, COL4A2, LRRC15, NPAT, BIRC5, TROAP, MED21, FOSL1, CHMP2A, PDF, GGT1, TICAM2, ALPK3, NRIP3, SOX4, PM20D2, CLSTN2, HIPK2, RPS15, AQP1, SLC26A2, ZNF214, TRIM29, AGT, OR51E2, AFAP1L2, SERPINI1, SPAG4, FLT3, CCN4, ABCB4, GULP1, ROCK1, E2F7, B4GALT6, TRIM33, AURKB, MT1E, PRPF39, TPI1, ABCG4, CDH17, RPL18, KAT2B, UBE2D1, EIF4EBP1, LDLRAD4, SC5D, EFNA5, FOXN2, ISG20, CRLF1, HIPK3, PTPN13, LRP8, KLHL41, FER1L5, GLIPR2, APOD, ACOT8, SCARA3, FZD3, TYMP, MINPP1, TMEM119, KIRREL3, BCL2A1, EPHA7, LSM7, CD68, TMEM47, CD74, ST8SIA5, RIPK3, ACAP2, ZNF730, UBE2C, ZNF92, IL32, RBM24, POLR1F, PIN1, GPI, LPCAT1, STYX, CP, IGFBP1, HS6ST1, UACA, NEGR1, KLF17, TJP2, CREB5, EPHA3, SNX16, MAN1A2, METRNL, VARS2, ADSS2, KBTBD6, ELOB, TMPO, RASL11A, IL13RA2, CXCL5, IL36B, RDH10, CDK18, H1-2, EDN1, GPC1, GGT5, ARHGEF4, VWC2, NTRK3, CTDSPL2, SBSN, CUTA

Column: 41598_2025_15811_MOESM3_ESM.xlsx-AllPathway2Gene-QueryID; 41598_2025_15811_MOESM3_ESM.xlsx-AllPathway2Gene-Symbol; 41598_2025_15811_MOESM3_ESM.xlsx-AllGene2Pathway-QueryID; 41598_2025_15811_MOESM3_ESM.xlsx-AllGene2Pathway-QuerySymbol
Genes (531): NUDT21, YOD1, CRYAB, EDNRA, ADGRB1, GBA1, CA5B, HOGA1, NFKB2, TRAM1, ALDOC, RIPK3, GALNT6, PROS1, IL4I1, NEGR1, CSGALNACT2, F13A1, FNTB, TICAM2, HPD, GGH, AP1S2, PRKAR1A, CALCRL, AGPAT1, ADCY4, TGFB2, PRKAA1, CXCL6, XIAP, ABLIM3, HLA-A, AASS, NFATC4, LAMP3, MAP2K2, RNF125, CXCL3, CFL1, PDGFRA, GNB4, NTRK2, RPL26, SNRPD2, PLA2G4C, EPHA3, SCN1A, HS6ST1, RSAD2, AK1, ELOVL2, ACACA, PGAP1, CLDN11, PLA1A, CDH1, COLEC12, GAMT, ABCB4, KDR, SDSL, BID, CACNA1E, ANPEP, RPL21, RELN, SIX4, RPL23A, TMSB4X, SLC40A1, ABCC9, CA9, PIP5KL1, F2R, KIT, FOLR3, IL11, NDUFA7, RPL18, NTHL1, ABCG2, COL21A1, ELMO1, NTSR1, CAMK1G, SPRED1, MAN1A2, BDKRB1, HSPB1, TK1, SEMA4A, PABPC4L, SLK, CDC7, RFXANK, ATP6V1B1, CD2AP, RAC3, RPS5, CLDN1, TPI1, BMI1, MCHR1, CD164, CCR10, AGRN, SIX1, EEA1, SERPING1, ACTB, PDE5A, HSD11B1, SLC27A6, ASS1, CH25H, FLT4, FZD5, USP1, FOS, NFKBIA, FDPS, POLR1F, RPL38, RPL18A, FLT3, IL7, CKB, ADH1B, ICAM1, H2AC25, UBE2C, CHST6, MAP2K6, INMT, ADRA1B, MAPK12, CCL7, THRB, SIPA1L2, ADRA2A, ULBP2, NDUFB7, COL4A2, ALDOA, CYP1B1, CP, ACVR1C, CD68, SCIN, VCAM1, FABP5, ABCA4, IFI30, GAPDH, SEMA6D, MT1E, ACOT7, GSTM5, CPB1, RPL7A, CD74, DIO2, NFKBIE, CHMP2B, ACSL4, PTGIR, SLC12A2, PSD3, ISG15, GLS, CTSK, NDUFA11, CCKAR, RIMKLB, PDGFA, RDH10, AOC2, PTGES, ATF6B, NTNG1, ARAP2, PRLR, ATG16L2, RGS2, AQP1, CYBA, ASAP2, KCNQ3, CTSH, LAMC2, PTPRB, ACOT8, HDDC3, RPL17, CXCL5, VAMP5, GABRB1, RAC2, DOCK4, SEMA3F, RELB, H2AJ, GPC1, LCAT, APPL1, TP53I3, ALK, IFNGR2, CCL2, ALG10, MIF, FABP3, BHLHE41, CARD11, HCFC2, WIF1, HS3ST5, VARS2, HKDC1, DBF4, SGCD, JUP, FCGR2A, CHMP2A, ITGA8, GAS1, PFN1, MTNR1B, TRPC6, AP2S1, TJP2, ARHGDIB, PTGDS, CFB, MBOAT1, B3GNT2, MAF, RDH5, NDUFA5, LRP6, RPL39, RPL10, NTRK3, BMP2, BMF, PRKAA2, RPL29, LSM7, SFN, CMPK1, WWTR1, COX6B1, NUPR1, ARHGEF4, RAET1G, RPSA, ETNK1, PSMA6, YES1, PHOSPHO2, ADCY5, IMPA1, HBEGF, ITGA2, H2AC8, ALDH1A3, LYPLA1, ALG10B, GTF2A1, STX1B, CAMK2B, GATA3, SESN3, OR51E2, CXCL2, CARD9, GGT5, CHI3L1, ADH7, OXTR, RAPGEF5, SLC1A2, HSPB2, IL1RAP, B3GALT1, DCPS, SULT1A1, AMOT, A2M, CREB5, IKBKE, SFTPA1, THBD, PSTPIP1, ELOVL3, CCND2, ACAP2, EDN1, TLR4, MMP3, STAG2, PSMB3, PLOD1, SHC4, IL13RA2, SCARB1, EIF4EBP1, EDA, IGF1, SELPLG, CD22, TM7SF2, ITGA10, RRAS, RPS28, HAGHL, SEMA3E, CD72, EFNA5, GSTM4, F2RL2, SIRT1, SPRY1, PGF, BLVRB, TNFRSF21, MMP1, UQCRH, DTX2, SLC26A4, RPS6KA3, UBE2D1, TUBB3, TNFRSF19, PMAIP1, GPI, NAPEPLD, NCAM1, E2F1, RCAN1, MYL6, B4GALNT1, ACTG1, INPP4B, FRS2, CXCL8, IDH2, ITGA1, GALNT4, TRAF1, SOD2, C5AR1, RICTOR, BST1, SLC34A2, PI4K2B, GSTP1, AGT, ST8SIA5, CHRM3, NDUFA13, ASL, ADRB1, LPCAT1, RPS11, PTTG1, PGAM1, SFTPA2, CACNB4, P2RX6, PERP, WNT9A, NTRK1, UCHL1, FAR1, SLC2A5, SIL1, NTN1, ABCA6, FOSL1, CNTN1, GFUS, FBXL3, ABCG4, IGFBP3, TNFRSF9, PDGFD, DGAT2, SGPP1, NR3C2, C3, BCL2A1, PLA2R1, SOCS5, TRNP1, FZD3, TP53INP1, CAMK2A, ACP5, KRT10, FN1, FAH, ELOB, GCLM, RO60, F2RL1, ADSS2, B4GALT6, KAT2B, ETV1, FTCD, BCAT2, COX6A1, CNOT6L, GLUD2, ITPR2, MAN2A1, PPP1R14A, VAV3, BNIP1, PIKFYVE, RPL28, GALNT15, TNFAIP3, CDC20, ACTA2, RPL8, PER3, BAG4, COL7A1, RPL41, FGF10, ATP5MC1, RASA2, ATP7A, LIFR, LRRC4, TPM2, ANK3, IL6, ERCC5, PIGK, ENPP2, ITGAV, RPS15, ENPP1, ANGPT2, CYP39A1, GNA13, AKR1B1, SLC38A5, GPX1, SDC1, ERBB3, PPP1R3B, RENBP, BCL2L11, MINPP1, TYMP, GNA14, PRKCZ, SGMS2, NCAM2, ITGA3, MTMR6, FOXO1, ROCK1, CTNND1, IVNS1ABP, ALDH4A1, TRPM8, ELOVL4, LAMA3, IL17RB, RRM2B, MAN1A1, CFI, FGF11, RPS2, GGT1, LTBP1, ST6GAL1, SARS2, SLC7A8, TXNDC5, RPS14, CCNG2, COXFA4L2, MT-ATP8, COL17A1, PDE6G, SOX4, GCNT1, HGF, SC5D, MOB1B, KITLG, CNTNAP1, SYNJ2, FLT1, TLR5, CHDH, NGF, SCNN1A, MYL9, MGAT4A, CSF2, BIRC5, MT-ND4L, CTSS, COL14A1, NFKBIZ, ROBO2, CRK, PIN1, ERBB4, ELN, RPS26, YAP1, CXCL1, EGR3, HSD3B7, EPHA7, NR4A2, PHPT1, DKK2, COL15A1, MRPL23, JAK2, ILK

Column: 41598_2025_15811_MOESM4_ESM.docx-0-GENE
Genes (10): GAPDH, ADAMTS4, ACAN, MMP1, IL6, MMP13, BBC3, ADAMTS5, MMP3, CHSY1
